Paper: PMC5989877
Source: Rummagene, which extracts columns of genes from supplementary tables. Genes are given as human symbols even where the study used another organism, and not in the table's order.

Column: CAS-109-1865-s014.xlsx-Table_S6-Unnamed_3
Caption: identified 12 genes whose expression was altered at least 1.5‐fold by both shRNA (Table **S6**)  Click here for additional data file
Genes (12): MMP1, ANOS1, CXCL6, ENG, COL8A1, MMP9, ITGB2, ITGB5, ANG, CCN2, THBS1, SPARC
